Paper: PMC5572395 (part 2 of 3)
Gene lists read by software from the paper's tables and supplementary files (Rummagene). Names were converted to human gene symbols, whatever the organism studied; row order is not kept.

Column: MSB-13-938-s016.xlsx-Dataset_EV15-Gene
Caption: set as the internal control for normalization, and the primer sequences are listed in **Dataset EV15**  Dataset EV15  Click here for additional data file
Genes (5): PKLR, PCSK9, PNPLA3, GAPDH, FASN

Column: MSB-13-938-s011.xlsx-Dataset_EV10-Adipose_subcutaneous
Caption: HPA ver. 16 annotation and co‐expressed with FASN in fewer than three human tissues (**Dataset EV10**)  Dataset EV10  Click here for additional data file
Genes (100): FFAR4, ADIPOR2, CIMIP2B, FGFRL1, GPAM, CLMP, ECHDC1, HK2, ELOVL6, ECHS1, ACO1, SLC29A4, AGPAT2, GPT2, PGD, TESK1, OLFM2, APMAP, RTN4RL1, SLC29A2, LGALS12, LDHD, CS, INSIG1, RAC3, GPATCH11, DGAT2, SLC25A10, POLR3H, MGST1, GUCD1, LDHB, GYS1, SLC19A1, DLAT, FITM2, BANK1, RNF157, DBI, SLC5A6, RETSAT, ME1, PRXL2A, PEX19, AACS, LETM1, ACSS2, SYN2, ACSL1, PDE8B, ELOVL5, TYRO3, ZBTB42, PLEKHH1, DUSP4, CIDEC, RTN3, MRAP, CHCHD10, PPARG, PCCB, TKT, PCYT2, SHMT1, STAT5A, ALDOC, PPIF, TALDO1, PC, SREBF1, CYB5A, HEPACAM, GCSH, DHCR7, ABCD2, PNPLA3, SCD, FCN2, GRK3, FADS1, PDHA1, SLC25A1, SLC2A4, TSKU, PTPRF, C19orf12, PRRT4, PSMD8, SLC6A8, RMDN3, ACLY, STK39, NSDHL, ACACB, DHCR24, SLC7A6, ADORA1, THRSP, ANGPTL8, DCXR

Column: MSB-13-938-s011.xlsx-Dataset_EV10-Adipose_visceral_omentum
Caption: HPA ver. 16 annotation and co‐expressed with FASN in fewer than three human tissues (**Dataset EV10**)  Dataset EV10  Click here for additional data file
Genes (100): FGFRL1, SLC25A22, AACS, ACOT2, AR, LGALS12, DBI, PC, MLXIPL, STAT5A, PCYT2, MIEF1, GYS1, TECR, GCHFR, MOCS1, RETREG1, CS, AZGP1, RXRA, IDH1, SHMT1, SLC19A1, CLUH, SREBF1, ABCD1, RNF157, STK39, TMEM268, SLC5A6, APMAP, LPIN1, SLC7A6, CYC1, ACO2, DGAT2, POLR3H, PGD, ECHS1, PRRT4, CHCHD10, ACADS, GUCD1, AP5B1, DHCR24, NSDHL, ACACB, PLEKHH1, TTLL12, TALDO1, HEPACAM, CIMIP2B, ALDH1L1, SLC29A2, RMDN3, COX5A, SLC6A8, SLC2A4, GCSH, MME, GCDH, DLAT, ACSS2, DCXR, PPARA, GPT, PPIF, FCN2, DUSP4, ADIPOR2, SCD, ACY1, GPT2, RAC3, PDHA1, FITM2, G6PD, ASS1, MID1IP1, CYB5A, HK2, AIFM1, SLC25A10, PSMD8, ME1, ACLY, AGPAT2, GPAM, SLC25A1, THRSP, ACSL1, FAH, ELOVL5, RBP4, MPC2, MCCC2, TESK1, LPCAT3, ABCD2, LETM1

Column: MSB-13-938-s011.xlsx-Dataset_EV10-Adrenal_gland
Caption: HPA ver. 16 annotation and co‐expressed with FASN in fewer than three human tissues (**Dataset EV10**)  Dataset EV10  Click here for additional data file
Genes (100): FDFT1, ZDHHC19, HMGCR, HES6, SLC25A1, SCD, MTFP1, FADS1, CLCN6, MGST1, MT1G, SCAP, SLC2A6, BNIP3, NSDHL, BORCS6, ALDOC, ATF5, INSIG1, FABP4, DGAT2, ELOVL3, PLB1, HYAL3, IGSF8, STARD4, PLCH2, SLC22A15, DHCR7, AK7, PLIN1, ERO1A, MPV17L2, ERG28, HS1BP3, PNPLA2, GALNS, LPIN1, NSFL1C, HSPD1, PRXL2A, PGP, PFKFB4, ATP4A, HMGCS1, SLC50A1, YEATS2, MSMO1, ADPRS, SLC6A9, HSD17B7, RASAL1, SQLE, FLVCR1, MVD, MVK, EBP, EEF2KMT, SDCBP2, MMAB, AAR2, CACNA1H, LSS, GPD1, TLCD1, AQP7, ACAT2, CBX8, ARMCX3, LIPE, PPARG, DNAJA3, FDX1, CSKMT, IDI1, CIMIP2B, NEK8, FDPS, STC1, SLC16A13, SLC26A6, RDH11, POFUT4, SCARB1, SDSL, ACSL1, ACSS2, SC5D, FKBP1A, CIDEC, PCYT2, LDHD, ACLY, RPTOR, QPCT, AACS, SLC29A2, PLIN4, ITGA5, LPL

Column: MSB-13-938-s011.xlsx-Dataset_EV10-Artery_aorta
Caption: HPA ver. 16 annotation and co‐expressed with FASN in fewer than three human tissues (**Dataset EV10**)  Dataset EV10  Click here for additional data file
Genes (99): DGAT2, GPBAR1, NRROS, PRXL2A, RETREG1, SEMA3G, GPAM, PRR5, SYN2, TSPAN14, APBB1IP, CYB5A, NNAT, GPR153, RBPMS2, CDC42EP2, MDFI, GIMAP6, CEBPA, SRPX, LIPE, AQP7, MMD, PPARG, ACO1, EDNRB, MLXIPL, AIFM2, PIK3R3, GRK3, GAS7, CYP7B1, CD36, PPIF, RIPOR3, SIGLEC1, GLYCTK, RBP4, NEURL1B, MYD88, ELOVL6, KCNIP2, C14orf180, FABP4, ACACB, C19orf12, RAC3, ACSL1, BEST1, PCDH1, MGST1, MARCO, EPHB4, PGD, FAM89A, DUSP4, CNTFR, PLIN5, LGALS9, NID1, PLEKHO2, GPT, ADISSP, GYG2, S1PR2, ALAS1, PNPLA2, RASD1, FABP5, PALMD, APMAP, CYP4B1, AACS, CLMN, ADIPOR2, EBF2, PLIN4, OPLAH, S100B, SLC19A1, LPL, ADAMTS15, SLC2A4, ADGRD1, PC, DCLK1, MMP15, FAM43A, CD248, PRKAR2B, PLIN1, ACSL5, MGAT3, RETSAT, PTAFR, AGPAT2, SCD, SREBF1, PPP2R1B

Column: MSB-13-938-s011.xlsx-Dataset_EV10-Artery_coronary
Caption: HPA ver. 16 annotation and co‐expressed with FASN in fewer than three human tissues (**Dataset EV10**)  Dataset EV10  Click here for additional data file
Genes (99): CYB5A, ALDH1L1, RETSAT, MEST, PLIN1, REEP6, TNFRSF21, PECR, PLIN4, PRKAR2B, TF, THRSP, NSDHL, ECHS1, CNTFR, CIDEC, CABLES1, ACSF2, TST, LEP, SREBF1, AGPAT2, ASS1, MCCC2, ECHDC3, MRAP, TRARG1, ACOT2, PPIF, ANGPTL8, PNPLA2, PTPRF, ADISSP, MGST1, PRXL2A, ASPH, MLXIPL, PCK1, POLN, GPD1, PDXK, DLAT, SLC25A1, PGD, PPARG, SCD, ABHD15, SLC19A1, SLC29A4, AQP7, MME, ACSL1, LGALS12, BOK, TIMP4, PLIN5, DGAT2, G0S2, GPT2, PC, ECHDC1, ACSS2, LIPE, GLYCTK, ADIPOQ, ACACB, TPRG1, SYN2, AZGP1, CALB2, CS, PLXNA4, NMB, ACLY, ACO1, FAH, LPIN1, RNF157, GPAM, AACS, PRRT4, ELOVL5, SLC7A6, MCCC1, AIFM2, DUSP4, PPP2R1B, SGK2, TSKU, LPL, ARHGAP20, RBP4, INSIG1, GPT, APOL6, GYG2, RMDN3, PDE3B, HACD2

Column: MSB-13-938-s011.xlsx-Dataset_EV10-Artery_tibial
Caption: HPA ver. 16 annotation and co‐expressed with FASN in fewer than three human tissues (**Dataset EV10**)  Dataset EV10  Click here for additional data file
Genes (99): TBC1D16, IMP4, PPIF, HMBS, EIF5A, ADAMTS9, LETM1, CLUH, TRAF7, POLR1C, SLC25A22, NOP56, EIF3B, AACS, DPP3, NOP2, PDCD11, SLC2A6, TOMM40L, QSOX2, RUVBL1, DNMT1, SMIM12, BYSL, WDR4, CYP51A1, MPDU1, BZW2, RBP4, AHCY, PPIL1, RRP12, INSIG1, ACLY, RAI1, DHX37, LRP8, ATAD3A, MLLT1, SRPRB, FDPS, GPATCH4, YARS1, XPO5, LMNB2, BAK1, LPCAT3, DHX33, WDR12, SCD, MLEC, NAT10, ELOVL6, HRH2, DHCR7, EIF4A1, ALG3, SHC1, PFAS, EIF4G1, G6PC3, ABCF1, FADS1, DHCR24, HYOU1, MYBBP1A, APMAP, ACSL1, ABCF2, SRM, TIMM8A, EEF2KMT, CCDC86, SMARCA4, LDLR, EIF5AL1, ARMC6, IPO13, PGS1, PUS1, NOP16, NCLN, TEAD4, SDF2L1, PITPNM1, POP1, FBXL18, FICD, PSMD2, TP53I11, LRRC59, DPH2, CYBC1, GPAM, IFRD2, IGFBP4, VARS1, ESRRA, SLC5A6

Column: MSB-13-938-s011.xlsx-Dataset_EV10-Brain_amygdala
Caption: HPA ver. 16 annotation and co‐expressed with FASN in fewer than three human tissues (**Dataset EV10**)  Dataset EV10  Click here for additional data file
Genes (99): UBQLN4, MAZ, DENND1A, MLST8, GAP43, TCEAL2, TOLLIP, GPS1, NISCH, SMARCA4, RAC3, INPP5J, ZMIZ2, DNAJC5, MAPT, RAB11FIP5, TUBA1B, LARGE1, FDPS, NRXN2, HGS, WNK2, TMEM63B, CCNF, CCK, DUS1L, DMWD, SLC25A44, CAMTA2, MTCH1, IGSF8, CDK16, FOXK2, AGAP3, UBXN6, EIF5AL1, PCYT2, SEMA6B, RUSC1, FAM131A, TLCD3B, PGP, PSMD2, CASKIN1, SSBP3, EEF1A2, LYNX1, ABHD8, HYAL3, TNRC18, HAGH, NPLOC4, NYAP1, CAMSAP3, TTYH3, LRFN2, PSMG3, RNF123, TECPR1, PISD, PPP6R1, BRSK1, PPP2R5B, ADAP1, RPS6KA4, INO80B, EDC4, TCEAL6, EMC9, PRRC2A, HK1, RBFOX3, INTS1, ARHGEF11, STK32C, DENND4B, ARHGDIA, AARSD1, TAOK2, BAIAP2, SLC6A17, UNC13A, MAPK8IP3, ZNF668, MGAT5B, BSN, SHFL, BEX5, SPRYD3, FBXL19, PKD1, JPH4, VPS51, ATP1A1, MEF2D, PDXP, USP11, ZNF324, TCEAL5

Column: MSB-13-938-s011.xlsx-Dataset_EV10-Brain_anterior_cingulate_cortex_BA24
Caption: HPA ver. 16 annotation and co‐expressed with FASN in fewer than three human tissues (**Dataset EV10**)  Dataset EV10  Click here for additional data file
Genes (100): TTBK1, SPEG, MROH1, MARK2, JPH4, TCEAL6, ICAM5, KCNAB2, CACNA1G, SYN1, CASKIN1, ARMC5, FBXL18, SPTBN2, MYBBP1A, ARHGDIA, RPTOR, WNK2, SLC45A4, KRABD3, ARHGEF11, PCYT2, VARS1, EDC4, ATG2A, FRMPD3, DGKQ, PPM1J, ENTREP3, FLOT2, RAC3, RBFOX3, SPRYD3, MAPRE3, CSNK1D, DHX30, CLUH, ZFYVE28, TNRC18, ACD, NPLOC4, SCYL1, MAST1, SMARCA4, ADAP1, PACSIN1, GRK2, FOXK2, TNPO2, ABCA3, SREBF2, DBN1, CCNF, IQSEC3, KLC2, RIMS4, KCNH2, EEF1A2, CABIN1, EPHA10, TBCD, SLC29A2, FARSA, TRAPPC9, PACS1, DLGAP4, ANXA11, IGSF8, NRXN2, PRXL2B, DPF1, MAST2, MNT, INTS1, CARM1, SLC4A3, MAPK8IP3, TUBB3, SYNGAP1, CPNE5, GPS1, ZBTB22, ADGRL1, WBP2, PITPNM2, CHD5, VPS9D1, AP5B1, ZNRD2, HGS, ZNF316, TTYH3, CDH22, CAPN1, AGAP3, INTS15, HMGA1, GPI, DHX37, MEF2D

Column: MSB-13-938-s011.xlsx-Dataset_EV10-Brain_caudate_basal_ganglia
Caption: HPA ver. 16 annotation and co‐expressed with FASN in fewer than three human tissues (**Dataset EV10**)  Dataset EV10  Click here for additional data file
Genes (99): NCDN, FBXL19, MEF2D, DPYSL5, CBFA2T3, L1CAM, NEURL4, DACT2, MAPK8IP3, IQSEC2, HIPK4, DLG4, DPF1, ARHGEF11, PNCK, CORO2B, RAB3A, TRIM46, STXBP1, STK25, FBXL18, ARHGEF4, HTR6, CHRNB2, AP2M1, MADD, GALNT17, CBX4, C2CD2L, KCNC3, PDZD4, PRRT3, FAM131A, MARK2, CACNA1A, AMBRA1, PDE2A, STX1B, KCNJ4, TNRC18, ADGRB2, KIFC2, MAP3K10, ATP1A3, CLSTN3, CBX6, CACNA1I, ANXA11, SPNS2, UBE2O, IGSF8, FOXK2, TESK1, CBARP, USP11, ARHGDIA, RUSC2, TEF, CACNA1H, SYN1, JPH4, ADGRL1, HCN2, KCNH3, PI4KA, RUSC1, CDHR1, CACNA1C, ANKRD13B, KCNF1, CDK16, SEZ6, PDZD7, AGAP2, RBFOX3, NGEF, CELF3, TBCD, LMTK3, LRTM2, WNK2, PPP6R1, BAIAP2, DPYSL4, CAMTA2, RNF123, DNM1, RELL2, MYBBP1A, EEIG1, MGAT5B, JPH3, CEP170B, SYT7, RAI1, SYNGR1, DLGAP4, CHRM4, RANGAP1

Column: MSB-13-938-s011.xlsx-Dataset_EV10-Brain_cerebellar_hemisphere
Caption: HPA ver. 16 annotation and co‐expressed with FASN in fewer than three human tissues (**Dataset EV10**)  Dataset EV10  Click here for additional data file
Genes (99): GRID1, DLG5, NIPAL3, MEGF8, ACTB, CAMK2G, MRPL38, FDPS, BCAN, PAXIP1, NSDHL, SEC14L1, KDM4A, CSNK1D, FOXK1, TBC1D16, TMEM97, TMEM151B, ANKS1A, SFTPA2, VSIG8, MEF2D, RPTOR, KCNMA1, FBXL18, PCYT2, SYNGAP1, TNRC18, AVPR2, ZNF316, LLGL1, HMGCR, INCENP, TAF8, PROSER3, BAIAP2, RADIL, GRID2IP, SMG5, KIF3C, CYP51A1, GJB3, FMC1-LUC7L2, TACR2, INSIG1, EIF4G1, BRPF3, NOS1AP, P4HB, DGKG, FDFT1, IFT140, MAPT, ZSWIM8, SQLE, TRIM13, PIK3IP1, PISD, TMEM35A, NPTX1, EFCC1, ACAT2, CLPB, SREBF1, CACNG7, ZBTB22, ZMIZ1, ZBTB16, KCNJ9, SLC29A2, LMTK1, RAVER1, ARHGEF11, HK1, BSN, KDM2B, KLHL34, JPH3, SDC1, SETD1B, DHCR24, TRMT2B, SEMA7A, TOM1L2, PSAP, TYK2, WIPI2, TMEM132A, LDLR, HCN3, CADM3, SPOCK2, LRRC45, MSMO1, ZBTB7B, UBE2O, JPH4, EME2, GNAZ

Column: MSB-13-938-s011.xlsx-Dataset_EV10-Brain_cerebellum
Caption: HPA ver. 16 annotation and co‐expressed with FASN in fewer than three human tissues (**Dataset EV10**)  Dataset EV10  Click here for additional data file
Genes (98): BRAT1, CCDC57, ZSWIM8, DUSP23, DGKG, FN3K, ASPSCR1, DUS1L, HEXD, CEP131, TCEAL4, RBFOX3, EIF4G1, DVL3, FBXL18, PRCC, MAD1L1, CARD11, ANAPC11, USF1, TCEAL6, ABCF3, IGSF8, B4GALT3, NCSTN, RAC3, MEF2D, DEDD, CSNK1D, BEX1, OGFOD3, ALYREF, CRY2, ZHX3, CCDC137, EIF5AL1, FOXK2, BCL6, BAIAP2, SFTPA2, DNAJA3, SDHA, COXFA4, UFC1, DCAF8, PCYT2, NDUFS2, TMEM35A, TNRC18, CCNF, CADM3, USP42, TCEAL2, FDPS, GPS1, EFCC1, TBCD, NPTX1, PKD1, GET4, DCXR, ECE2, RPTOR, CYBC1, PPIF, RPS24, RADIL, CSTF2, P4HB, WDR45B, TECR, LMTK1, SCGN, DLG5, BEX3, POLR3A, CACNA1A, WIPI2, ARHGEF11, ACTB, DAGLB, ZNF316, VANGL2, BEX2, FRMPD3, SNCG, AP2M1, RNF216, RFX1, DHPS, FN3KRP, EIF2B5, NIT1, USP21, LRRC45, TCEAL3, HGS, KCNJ9

Column: MSB-13-938-s011.xlsx-Dataset_EV10-Brain_cortex
Caption: HPA ver. 16 annotation and co‐expressed with FASN in fewer than three human tissues (**Dataset EV10**)  Dataset EV10  Click here for additional data file
Genes (100): HCFC1, SLC8A2, DCAF8, ANKRD13B, SREBF2, KRTAP5-2, L1CAM, RBFOX3, IGSF8, NRXN2, INPP5A, IPPK, PLCH2, PI4KA, MROH1, GNAZ, SEMA7A, PCDHGC4, ZNF540, TCEAL5, APC2, FAM131A, CPLX3, TRIM3, DOK4, NPTX1, UCK2, FOXK2, PKD1, CAMTA2, JPH4, ARHGDIA, GPS1, KCNQ2, DAGLB, AJM1, FN3K, SLC33A2, MYBBP1A, CACNA1G, TTBK1, NCOR2, ATP6AP1, SGSM3, CHRD, PRRT2, EME2, CADM3, AGAP2, KIFC2, ULK1, ZNF316, ABHD16A, MATCAP1, BSN, CSNK1D, FRMPD3, SYN1, TCEAL6, TBCD, PISD, AP5B1, PCYT2, ATP1A3, GPSM1, CAMK2B, RAI1, APBB3, NOS1AP, MRTFA, PCDHAC2, RNF123, SEZ6, TNRC18, HECTD4, HCN3, GDPD5, MAPK8IP3, IRGQ, CAMK2N2, TMEM151B, MEF2D, CCDC177, AHDC1, PFAS, TTYH3, TUBB3, MSRA, TLCD3B, CEP170B, GSE1, WNK2, FZR1, ENTPD6, LRRC14, BEX2, CLSTN3, MGAT3, KDM2B, RAC3

Column: MSB-13-938-s011.xlsx-Dataset_EV10-Brain_frontal_cortex_BA9
Caption: HPA ver. 16 annotation and co‐expressed with FASN in fewer than three human tissues (**Dataset EV10**)  Dataset EV10  Click here for additional data file
Genes (99): SMARCA4, CAMSAP3, MLST8, RUSC1, ATG4D, CASQ1, LRWD1, TBCD, GGT7, ZNF598, EEF1A2, POLR3A, MEF2D, FN3K, CHRNA4, INTS1, TSC2, SLC25A44, CUL7, AP2M1, NARF, SYN1, TNRC18, FBXL19, KCNC4, ABCA3, CSNK1D, NPLOC4, IGSF8, OTUB1, CAPN1, SPOCK2, CAMK2N2, INPP5J, WNK2, FSCN1, BEX5, PTPRN, TCEAL5, SPTBN2, CBX4, ZNF316, GBA1, SYT7, ADAP1, CHD5, TCEAL6, CADM3, ICAM5, GRID1, ALDOA, BSN, MAPK8IP3, RBFOX3, ZNF668, GPS1, FOXK2, ARHGDIA, DUS1L, RCOR2, PDE4A, NRXN2, KNDC1, CASKIN1, TBC1D10B, FAM171A2, FOXK1, SLC4A3, FBXL18, ANXA11, SEZ6L2, LRRC45, DLGAP4, RAC3, SARM1, MAST1, ABCF3, GAA, FAM131A, QTGAL, NPTX1, RAI1, KCNH2, BRSK1, RABGGTA, YIPF2, VARS1, CHRD, INTS15, HGS, STX1B, PODXL2, PCYT2, BAIAP3, TMEM63B, RPTOR, TKFC, KCNQ2, TMEM132A

Column: MSB-13-938-s011.xlsx-Dataset_EV10-Brain_hippocampus
Caption: HPA ver. 16 annotation and co‐expressed with FASN in fewer than three human tissues (**Dataset EV10**)  Dataset EV10  Click here for additional data file
Genes (100): PSMC4, GBF1, MIGA2, CORO2B, AP2A2, MED15, RPTOR, LRSAM1, PSMD8, IGHMBP2, CSNK1D, GRIPAP1, MRTFA, SLC27A4, FOXK2, UNC13A, ATP6AP1, ARHGEF11, PFAS, RUSF1, PPP6R2, NPLOC4, FAM131A, ASB6, IP6K1, TCF25, ZNF629, RNF123, MAP1S, PCYT2, AP2A1, SIN3B, OSBP2, EME2, MAPK8IP3, NDEL1, MGRN1, PISD, KIF1A, CAND2, FN3K, ZNF324B, CBX4, SLC35E4, TIMM50, UBE2O, DDX24, TNRC18, ZNF574, ABCA3, PRCC, PORCN, CELSR2, INTS1, GDI1, TTYH3, GPI, PLD3, RABGGTA, SLC22A17, TBC1D25, LARP1, GBA1, CCNF, CADM3, SLC25A44, MEF2D, SYN1, MYBBP1A, MAD1L1, CHERP, MADD, TBCD, TRAP1, ZNF668, USP11, PPME1, DDX51, USP22, MAPT, PCNX3, ACAD8, GGT7, ADCY9, RUSC2, NDUFA10, GPS1, NUMBL, SREBF2, COPG1, COX19, POLR3A, INTS15, CHPF2, FZR1, CLUH, ABCF3, AP2M1, RRP12, IGSF8

Column: MSB-13-938-s011.xlsx-Dataset_EV10-Brain_hypothalamus
Caption: HPA ver. 16 annotation and co‐expressed with FASN in fewer than three human tissues (**Dataset EV10**)  Dataset EV10  Click here for additional data file
Genes (100): LRFN3, LRFN1, ATP13A2, MAP1S, GSK3A, CBX6, INO80B, ERCC2, TCEAL2, STK32C, AGAP3, TTBK1, FBXW5, MRPL4, RPTOR, TRIM3, TMEM132A, INSYN1, MGAT3, TUBGCP2, B4GALNT4, GRINA, MAPK8IP2, ARHGAP39, ASB6, SREBF2, TBC1D13, CRAT, ATP6AP1, EEF1A2, GRIN1, COMMD5, LRSAM1, SLC6A7, MIGA2, CAMSAP3, TONSL, NSDHL, SLC27A4, PRKAR1B, CHST1, CLUH, SLC2A6, TOLLIP, PRRT3, GDI1, TBCD, FOXK1, GPS1, MIB2, STOML1, TSPOAP1, KNDC1, CEP170B, AP2A2, CASKIN1, FOXRED2, AP2A1, PRCC, TMEM8B, SLC33A2, FDFT1, SYN1, CIC, WNK2, CBX4, SLC25A22, ARHGEF10L, INTS1, GPI, VWA5B2, CACNA1G, INTS15, MEGF8, USP35, ADGRA1, CHRNA4, VPS37D, SPTBN4, ASMTL, RAC3, CLIP3, PIP5KL1, CYC1, KCNQ2, PCYT2, SGSM3, BRSK2, GPSM1, LYNX1, HGS, CAMK2N2, FAIM2, FSD1, PITPNM1, TTYH3, ZDHHC22, ARHGEF17, ATAD3A, ARHGDIA

Column: MSB-13-938-s011.xlsx-Dataset_EV10-Brain_nucleus_accumbens_basal_ganglia
Caption: HPA ver. 16 annotation and co‐expressed with FASN in fewer than three human tissues (**Dataset EV10**)  Dataset EV10  Click here for additional data file
Genes (99): KCNMA1, ELFN2, FOXK1, PSMD2, TRMT2B, PPP1R16B, PACSIN1, TNRC18, RAB3A, COPA, AP2M1, EPB41L1, CSTF2, STX1B, ADGRL1, TIMM8A, MACROH2A1, AMZ1, ZNF316, GPRASP2, POLR3A, WIPI2, FAM131A, DVL3, PITPNM1, PRCC, SLC6A17, MMP24, MLST8, WNK2, ARHGDIA, ADAP1, FLRT1, ARMCX5, ATXN7L3, SSBP3, IQSEC1, PSMA6, FBXL19, EIF2B5, DENND1A, BEX5, DCAF8, RAB40B, JPH4, SPTBN2, ZNF668, TBC1D16, CSNK1D, RBFOX3, CASKIN1, ARHGEF11, MPRIP, TRAF7, ABCF3, GRID1, PCYT2, SLC25A44, CEP170B, DVL1, TTBK1, EIF5AL1, DLGAP4, PELI3, BRSK1, TOMM40L, NPLOC4, CBX4, ALG3, MAPK8IP3, INSM2, RNF216, HMGA1, TBCD, TCEAL2, DLGAP3, ARMCX3, GPATCH4, ZBTB22, FAM220A, BAIAP2, JPH3, IGSF8, MEF2D, TNPO2, PPP6R1, BSN, MAP1A, GPRASP3, FOXK2, ACTG1, MTA3, MINK1, EEF1A2, CARM1, IQCE, RNF157, FBXL18, CACNA1H

Column: MSB-13-938-s011.xlsx-Dataset_EV10-Brain_putamen_basal_ganglia
Caption: HPA ver. 16 annotation and co‐expressed with FASN in fewer than three human tissues (**Dataset EV10**)  Dataset EV10  Click here for additional data file
Genes (99): ADGRL1, NSMCE3, CAND2, HEXD, ADCY9, TNPO2, PDZD7, PARP6, SLC27A4, NYAP1, DLGAP4, CAMTA2, ZNF503, LRIT2, SLC8A2, EEIG1, JPH3, IGSF8, YARS2, L1CAM, HPS1, GRID1, APBA2, DENND4B, BRSK1, ARHGAP33, U2AF2, SH3GLB2, CORO2B, RABGGTA, ENDOV, NARF, ABCC10, WNK2, CACNA1A, RNF112, PHF24, JPH4, TUBA8, UNC13A, RBFOX3, CACNA2D2, MAPK8IP3, MGAT5B, ACE, HECTD4, ANKRD13B, GGT7, MADD, SGSM3, DYRK1B, CHD3, ENTREP3, ENC1, PLD3, VPS26B, SEZ6L2, RUSC2, STK25, LTBP4, TRIM46, INSYN2A, ANXA11, KCTD13, FARSA, KCTD1, COPG1, C6orf136, ZNF584, FBXL18, CASKIN1, TBCD, DNM1, SREBF2, ANAPC7, ZNF497, CARM1, PRRT2, CYRIB, MRPL10, ATP2B3, WNT2B, SP2, RNF123, QTGAL, TMEM268, PTPRT, RUSC1, TMEM59L, ARHGEF2, B4GALNT1, ADAP1, CELSR2, EPB41L1, RAB40B, LRRC4, CCDC57, PFAS, UBE2O

Column: MSB-13-938-s011.xlsx-Dataset_EV10-Brain_spinal_cord_cervical_c-1
Caption: HPA ver. 16 annotation and co‐expressed with FASN in fewer than three human tissues (**Dataset EV10**)  Dataset EV10  Click here for additional data file
Genes (100): GRID1, SEMA4D, SLC23A2, SEC61A2, SMURF1, LMTK1, NLGN2, PCYT2, ZZEF1, DVL2, LAMP1, MECR, TRMT2A, DCUN1D2, MGAT5, CSTF1, TTYH1, MYO9B, PPIL2, SLC2A6, VLDLR, SLC25A1, RNF26, MAPK8IP3, APC2, RAB11B, DSCAML1, TMEM259, MMAB, PTPRF, BSDC1, MVK, IGSF8, FDPS, GREB1, NUMA1, TRPM6, MVD, ZNF555, MICAL3, MYBBP1A, SCAMP4, SEMA7A, MUL1, TMEM63A, GPAA1, FDFT1, ESS2, APBB1, DYNC1H1, ENTREP3, SPPL2B, GNA11, COL16A1, DOCK3, BTN2A1, NDUFA10, LSS, C6orf89, PGBD1, SMPD1, NHERF1, SNRNP40, SIN3B, SPNS2, P2RX6, RNF167, TYRO3, RPAIN, C19orf25, DGCR2, LIPE, ACAT2, HACL2, CYP51A1, STRADA, CHST12, HMGXB3, HMGCR, SBF1, TRIM27, MAP7D1, NCOR2, SLC25A44, MINK1, PLXNB1, CNTROB, SEMA4C, TRIM46, SREBF2, PTPRU, ARL8A, POLR2A, TLE1, LMF1, SELENOI, TRIM62, HCN2, SQLE, GPR173

Column: MSB-13-938-s011.xlsx-Dataset_EV10-Brain_substantia_nigra
Caption: HPA ver. 16 annotation and co‐expressed with FASN in fewer than three human tissues (**Dataset EV10**)  Dataset EV10  Click here for additional data file
Genes (99): WDR24, PTPN23, ABCA3, FSD1, DHX30, MAPK8IP3, ARMC6, ENO2, ATP6AP1, RNF123, NRG2, MAD2L1BP, SFI1, TRIM3, NISCH, KLC2, PPP1R3F, TRIM46, MYBBP1A, TAOK2, SEZ6L2, FOXK2, OSBP2, HMOX2, GGT7, DEPDC5, E4F1, P4HTM, FBXL18, PCYT2, TMEM25, PISD, MTCH1, PTPRS, HGS, ZNF48, NOC4L, CRHR1, CTPS1, ECSIT, HECTD4, HAGH, PREB, NOC2L, BRSK2, ATP1A1, ELAVL3, ZNF653, MAP1S, LYPD5, RRP9, TBCC, ZSWIM8, ACAT2, AACS, TBL3, CBX4, ZNF213, CCDC92, LPCAT4, TTBK1, ARMC5, NOMO1, IQSEC1, TSC2, ABHD16A, VARS1, PNPLA6, ADAP1, C2CD2L, SHFL, EFR3B, FDPS, ATP1B1, SQLE, CELSR3, HCN2, SREBF2, ADGRL1, DOCK3, ENTREP3, TMEM63B, NPLOC4, DENND4B, SLC22A17, RABGGTA, SLC25A44, HMGCR, IP6K1, PPP1R37, UBE2O, PSMD3, CCDC57, NDRG3, INTS1, HYAL3, GPS1, PKD1, ZFYVE27

Column: MSB-13-938-s011.xlsx-Dataset_EV10-Breast_mammary_tissue
Caption: HPA ver. 16 annotation and co‐expressed with FASN in fewer than three human tissues (**Dataset EV10**)  Dataset EV10  Click here for additional data file
Genes (98): GBE1, PDXK, ACO1, RMDN3, ACLY, SCD, ALDOC, PDHA1, CHCHD10, STAT5A, SLC7A6, TF, ECHDC1, AGPAT3, RETSAT, PC, FCN2, G6PD, ANKEF1, VKORC1L1, SLC29A2, ACO2, CLMP, AACS, FADS1, ADIPOR2, FAH, GPD1, KLB, TUBB6, HEPACAM, GYS1, STK39, RNF157, SLC2A4, TESK1, ABCD2, GPT2, GPT, ME1, MLXIPL, RETREG1, PNPLA3, FITM2, GRK3, AGPAT2, ECHS1, DLAT, GPAM, SLC6A8, ELOVL5, ACOT2, APMAP, CIMIP2B, ACSS2, C19orf12, TALDO1, LDHD, PDE3B, LGALS12, ADIPOQ, TST, CALB2, GPATCH11, LETM1, CIDEC, GUCD1, PLXNA4, SHMT1, MTCH2, RBP4, PCCB, LDHB, RTN3, PGM1, SLC19A1, CS, NSDHL, LSS, OLFM2, ACSL1, ALPK3, MGST1, CYB5A, PNPLA2, PGD, PCYT2, DGAT2, DLD, SLC29A4, ABHD15, FGFRL1, THRSP, PRXL2A, IDH1, PRRT4, MRAP, SLC25A1

Column: MSB-13-938-s011.xlsx-Dataset_EV10-Colon_sigmoid
Caption: HPA ver. 16 annotation and co‐expressed with FASN in fewer than three human tissues (**Dataset EV10**)  Dataset EV10  Click here for additional data file
Genes (99): AKR1C2, TRIB3, TFPI2, MMP25, S100A12, G6PD, LIF, CD82, CHAC1, IL33R, SLC35C1, TMEM70, MGST1, RBP4, SOD2, CIDEC, ACLY, HSD11B1, LILRB2, DGAT2, DUSP4, IL1R1, NLRP3, PNP, ENO1, EEF2KMT, CSF3R, CXCL1, RPRM, TRMT6, LIPE, LILRB4, OSCAR, SAMSN1, AACS, TSR1, SCD, S100A8, CCN4, SAA1, CD300C, MYD88, LTBP1, CAP1, TIGD2, FPR1, GTPBP4, IARS1, RNASE2, EIF5AL1, MMP3, FERMT3, SLC39A8, ACSL1, LILRA5, IMP4, TMX4, CTSB, AGTRAP, HCK, TUBA1C, WDR4, RASD1, ADORA2B, MRPS16, MARS2, YRDC, EREG, CFB, NKG7, CCDC86, NPM3, SERPINA1, MEST, DHCR24, PTX3, G0S2, S100A9, PGD, LMCD1, PFAS, TNC, NAMPT, RCL1, IL1R2, GPAM, PAICS, LILRB1, PLIN3, SIGLEC10, ELOVL6, DPP3, FADS1, ABHD5, LILRA6, MT1A, POP1, TIMP1, DIO3

Column: MSB-13-938-s011.xlsx-Dataset_EV10-Colon_transverse
Caption: HPA ver. 16 annotation and co‐expressed with FASN in fewer than three human tissues (**Dataset EV10**)  Dataset EV10  Click here for additional data file
Genes (99): AACS, ASPH, RMDN3, NTRK3, ADCY3, ADRA2C, TBXA2R, ECHDC3, GDPD5, G0S2, SMOC1, ADAMTS15, OLFM2, FABP4, GPD1, PNPLA2, MDFI, LIPE, AOX1, SAA1, GBE1, GPX1, APOL4, VKORC1L1, CIDEC, ME1, FNDC4, ANKRD53, DIO3, RCL1, CISH, ADIPOQ, PEMT, GPAM, DGAT2, APBB1IP, PSMD8, CBS, FAH, C19orf12, ACACB, PRKAR2B, RASD1, AGPAT2, VIT, C1QTNF1, SLC7A6, POLR3H, PRXL2A, SYN2, SLC1A3, SCD, AZGP1, SERPINF2, GRK3, SLC5A6, ACOT1, FGFRL1, RBP4, EGFLAM, G6PD, MYEOV, ITIH3, HEBP2, APCDD1, FCN3, DTX1, HYAL2, PC, NMB, GYG2, ID4, SAA2-SAA4, ACLY, ACTC1, CKMT2, IGF1, SLC29A4, ELOVL5, USP18, ATF5, APOD, PLIN1, GPBAR1, FAM89A, CCND1, KCNIP2, CABLES1, TIMP4, TSKU, LPL, AIFM2, TALDO1, MT1A, MSX1, MEST, DUSP4, CDO1, ELMOD3

Column: MSB-13-938-s011.xlsx-Dataset_EV10-Esophagus_gastroesophageal_junction
Caption: HPA ver. 16 annotation and co‐expressed with FASN in fewer than three human tissues (**Dataset EV10**)  Dataset EV10  Click here for additional data file
Genes (100): AIFM2, RBM47, PCK2, MSR1, SLC1A3, GPD1, PC, GPX3, SPRR2A, MCOLN1, PLIN1, KCTD11, CCR1, RBP4, CYP4B1, MAFB, PDP2, CIDEC, AZGP1, CD163, SAA1, SPRR3, GPAM, ZBTB39, C1QB, MT1X, SCD, FERMT3, AIMP2, GIMAP7, ADGRG2, GYG2, S100A9, MCFD2, TLR2, TBC1D16, GSPT1, VSIG4, LYVE1, C1QA, CSTA, GLUL, TACSTD2, PIK3AP1, CTSB, CEBPA, GTF3C4, PRSS27, C1QC, MARCO, ADAMTS15, DGAT2, TMEM192, ID1, MS4A4A, CYBB, PLIN3, HP, LPL, FPR1, SNAI2, SACK1G, SIGLEC9, ITGB2, AGPAT2, LPCAT3, LIPE, MMP14, IL10, GIMAP6, NSDHL, SLC7A6, KRT4, AP5B1, MTHFD1, ANGPTL8, LRRC25, CD53, AACS, CD68, F13A1, IDH1, MYD88, DHCR24, SASH3, SAA2-SAA4, SLC61A1, MYBBP1A, MT1M, CRNN, ACSL1, SLC7A7, SLA, TBXAS1, TRMT6, AOX1, IL17RA, ALOX5AP, C3AR1, URB2
